Gene lists read by software from the paper's tables and supplementary files (Rummagene). Names were converted to human gene symbols, whatever the organism studied; row order is not kept.

Genes (5): SPP1, RUNX2, GAPDH, CEMP1, BGLAP
Column: 41598_2025_12663_MOESM1_ESM.docx-1-Gene

Paper: PMC12307943
